Source: Rummagene, which extracts columns of genes from supplementary tables. Genes are given as human symbols even where the study used another organism, and not in the table's order.

Genes (11): TGFBR1, MYLK, SLC40A1, FBN2, LOX, COL5A1, COL3A1, TGFBR2, MYH11, NOTCH1, COL5A2
Column: v1.xml-Table_4-Gene

Paper: PMC7572752
